Source: Rummagene, which extracts columns of genes from supplementary tables. Genes are given as human symbols even where the study used another organism, and not in the table's order.

Genes (10): ARHGEF4, EMX1, GRIN2D, LMX1A, OPLAH, SLC32A1, TBX15, TSPYL5, ZNF132, ZNF610
Column: v1.xml-Table_1-MDM

Paper: PMC12908128
